Paper: PMC8316550 (part 2 of 2)
Source: Rummagene, which extracts columns of genes from supplementary tables. Genes are given as human symbols even where the study used another organism, and not in the table's order.

Column: 41467_2021_24482_MOESM8_ESM.xlsx-Supplementary_Data5_1-Unnamed_1
Caption: expression patterns were identified across patients with different disease severities (Fig. 2a, Supplementary Data **5.1**)  Supplementary Data 5
Genes (654): ABCB1, ABCD2, ABHD14A, ABTB3, ACKR2, ACTR10, ACTR6, ADA, ADAMTS10, ADGRG1, ADGRG5, ADGRL1, AGAP1, AGFG2, AJM1, AK5, AKR1C3, AKT3, AMACR, AMIGO1, ANK3, ANXA2R, APBA2, APBB1, APOBEC3D, APOBEC3G, AQP3, ARHGAP42, ARHGAP5, ARL14EP, ARL4C, ARMC1, ARPC5L, ATP6V1G2, AUTS2, AXIN2, B3GAT1, BACH2, BCAS4, BCKDHB, BCL11B, BCL2, BCL9L, BDH1, BDH2, BEX2, BICDL1, BLNK, BMPR1A, BTF3, BTLA, C11orf98, C12orf42, C12orf57, C1QBP, C1orf21, C21orf91, C4A, CA11, CACNA2D2, CAMK4, CARD11, CARNS1, CASP8AP2, CBFB, CCDC102A, CCDC107, CCDC141, CCDC66, CCL4, CCND2, CCR5, CCR6, CCR7, CD160, CD2, CD200R1, CD244, CD247, CD27, CD28, CD3D, CD3E, CD3G, CD40LG, CD5, CD52, CD6, CD7, CD81, CD8A, CD8B, CD96, CDPF1, CENPK, CEP57L1, CEP78, CFH, CHCHD7, CHI3L2, CHIC1, CHRAC1, CISD3, CLDND2, CLEC2B, CLEC2D, CLEC4C, CLIC3, CLIC5, CMC4, CNN2, COL6A2, COLGALT2, COMMD6, COX6B1, CREBL2, CRIM1, CRIP2, CRTAM, CRYZ, CST7, CTLA4, CTSE, CTSS, CTSW, CX3CR1, CXCL5, CXCR3, CXCR4, CXCR5, CXCR6, CYB561, CYSLTR1, DBP, DCUN1D1, DENND11, DENND2D, DHRS7, DLG3, DLG5, DMAC2L, DNAJC19, DNPH1, DOCK9, DPH5, DPM2, DPP4, DRC2, DSC1, DTHD1, DTX3, DUSP16, DUSP2, DUSP5, DYNLT3, DYRK2, DZIP3, E2F5, EDAR, EEF1E1, EEIG1, EIF2D, ELAC1, ENKUR, EOMES, EPHA1, EPHA4, EPHX2, ERBB2, ESPN, ETAA1, ETS1, EVI2A, EVL, EXOSC3, FAAH2, FAM169A, FAM3C, FANCF, FASLG, FAXDC2, FBLN7, FBXL16, FCER1A, FCGBP, FCGR3A, FCMR, FCRL3, FCRL6, FGFBP2, FGFR1OP2, FGL2, FHIT, FLT3LG, FOLR2, FRA10AC1, FSAF1, FUBP1, FUNDC2, FXYD7, GAL3ST4, GATA3, GCFC2, GCNT4, GCSAM, GDF11, GFI1, GIMAP1, GIMAP2, GIMAP4, GIMAP5, GNG2, GNLY, GNPDA2, GNPNAT1, GOLGA7B, GPA33, GPR15, GPR171, GPR174, GPR18, GPR183, GPR65, GPR68, GPRASP1, GSPT2, GZMA, GZMB, GZMH, GZMK, GZMM, H2AC15, H4C13, HABP4, HAUS8, HBM, HCCS, HCFC2, HEMGN, HERC5, HERC6, HIBCH, HIP1R, HIVEP2, HLA-DQA1, HLA-F, HOPX, HPCAL4, HSD17B8, HSPE1, ICOS, IFI44, IFI44L, IFITM1, IFT25, IFT52, IGFBP3, IGIP, IGSF9B, IKZF2, IKZF3, IL21R, IL23A, IL2RA, IL2RB, IL2RG, IL32, IL7R, INPP4B, ITK, ITLN1, ITM2A, ITPKB, ITPRIPL1, JADE2, JAK1, JAKMIP1, JCHAIN, KIAA1671, KIF21A, KIF3A, KIR2DL1, KIR2DL3, KIR2DS4, KIR3DL1, KIR3DL2, KLF12, KLHL3, KLRB1, KLRC1, KLRC2, KLRC3, KLRC4, KLRD1, KLRF1, KLRG1, KLRK1, LAG3, LAIR2, LARGE2, LAX1, LCK, LCMT2, LEF1, LEO1, LEPROTL1, LGR6, LIMA1, LIME1, LLGL2, LLPH, LRATD2, LRRN3, LSM5, LSM8, LSP1, LSR, LTB, LY75-CD302, LYAR, LYSMD2, MAF, MAGEE1, MAGEH1, MAGOH, MAL, MAN1C1, MANEA, MAP3K7CL, MATK, MDFIC, METTL18, MEX3C, MGAT4A, MID2, MIX23, MRC2, MRPL40, MRPL46, MRPL48, MX1, MYBL1, MYL4, MYOM2, MZB1, MZT2B, NAPEPLD, NCALD, NCAM1, NCR1, NCR3, NELL2, NEO1, NFATC2, NFYB, NIFK, NINJ2, NKG7, NLRC3, NMT2, NMUR1, NOG, NR3C2, NSG1, NSMCE3, NSUN3, NT5DC1, NT5E, OASL, OCIAD2, ODC1, OPA1, OR2A4, OR2T8, OXCT1, P2RY10, P2RY8, PAFAH2, PATJ, PBX4, PBXIP1, PCBP4, PCED1B, PCMTD1, PCNX2, PCTP, PDCD1, PDGFD, PDGFRB, PDK2, PDZD4, PER3, PEX3, PFDN4, PFDN5, PFN2, PHF11, PHLDB2, PID1, PIGF, PIK3IP1, PIK3R2, PIP4P1, PITHD1, PITPNC1, PLAAT4, PLCG1, PLCH2, PLCXD2, PLEKHA1, PLEKHB1, PLEKHF1, PLPP1, PLVAP, PLXDC1, POC1B-GALNT4, POLR1E, POLR3GL, POPDC2, PPAN, PPP1R13B, PPP1R16B, PPP2R2B, PRAG1, PRF1, PRIM1, PRKCH, PRKCQ, PRR5, PRR5-ARHGAP8, PRR5L, PRSS23, PSMB9, PTCH1, PTGDR, PTGDR2, PTGDS, PTPN4, PTPRCAP, PYHIN1, RAB11FIP4, RAB11FIP5, RAB23, RAB29, RAB3IP, RADX, RANBP17, RASA4B, RASGRF2, RASGRP1, RASGRP3, RASSF3, RASSF5, RCAN3, RETREG1, RFTN1, RGS10, RGS6, RLIG1, RNF125, RORA, RORC, RPA2, RPL21, RPL23, RPL41, RPS15A, RPS21, RPS4Y1, RRP15, RTP4, RUNX3, S100B, S1PR1, S1PR2, S1PR5, SACS, SAMD12, SAMD3, SBK1, SCML4, SCOC, SDR42E1, SELENOK, SELENOM, SEMA4C, SEMA4F, SEPTIN1, SETD6, SFMBT1, SGPP2, SH2D1A, SH2D1B, SH2D2A, SH2D3A, SH3YL1, SHISA4, SHISAL2A, SHLD1, SIDT1, SIRPG, SIT1, SKAP1, SKP1, SLAMF1, SLAMF6, SLAMF7, SLC25A23, SLC30A4, SLC38A1, SLC4A10, SLFN12L, SLFN5, SMAD7, SMAGP, SMIM20, SMN2, SNED1, SNX22, SOX13, SPAG16, SPEF2, SPOCK2, SPON2, SPRYD7, SRSF5, SRSF8, SSBP3, STAMBPL1, STAT4, STK17A, SUPT3H, SWT1, SYNE2, SYTL2, TAF12, TAF15, TAF9B, TAGAP, TANK, TARP, TAS2R31, TAS2R4, TAS2R5, TBC1D19, TBX21, TC2N, TCF7, TCP11L2, TEF, TESPA1, TEX9, TGFBR2, TGFBR3, THEM4, THEM5, THEMIS, TICAM2, TIGIT, TIMM9, TIPIN, TJP3, TKTL1, TLE2, TMEM106B, TMEM123, TMEM14C, TMEM204, TMEM263, TMEM273, TMIGD2, TMPRSS9, TNFRSF17, TNFRSF25, TNFRSF4, TNXB, TOP6BL, TOX, TPD52, TRABD2A, TRAF5, TRANK1, TRAPPC6A, TRAT1, TRIM23, TRIM32, TRMT13, TRMT5, TRPC1, TSEN54, TSHZ1, TSHZ2, TSPYL2, TTC12, TTC16, TTC22, TTC39A, TTN, TUBB2A, TXK, UBA52, UBASH3A, UBB, UNG, USP13, USP18, USP53, UTS2, VSIG1, WDR3, WDR54, WNT7A, XCL2, YAE1, YBX1, YES1, YPEL1, ZAP70, ZBTB25, ZFP30, ZFYVE28, ZNF138, ZNF141, ZNF180, ZNF256, ZNF260, ZNF28, ZNF32, ZNF329, ZNF337, ZNF354C, ZNF382, ZNF428, ZNF43, ZNF483, ZNF544, ZNF549, ZNF559, ZNF566, ZNF583, ZNF600, ZNF626, ZNF675, ZNF683, ZNF721, ZNF737, ZNF74, ZNF786, ZNF827, ZNF831, ZNF836, ZNF84, ZNF853, ZNF91

Column: 41467_2021_24482_MOESM8_ESM.xlsx-Supplementary_Data5_1-Unnamed_2
Caption: expression patterns were identified across patients with different disease severities (Fig. 2a, Supplementary Data **5.1**)  Supplementary Data 5
Genes (1233): ABCB10, ABCB6, ABCC4, ABCG2, ABTB1, ACADS, ACADVL, ACER3, ACHE, ACKR1, ACP1, ACP5, ACSL6, ACSM3, ADAMTS2, ADAMTS6, ADD1, ADD2, ADIPOR1, ADIPOR2, AEN, AFF1, AGAP5, AGBL5, AGFG1, AGO2, AGPAT1, AGPAT3, AGTPBP1, AHSP, AIDA, AK1, AKAP19, AKAP7, AKR1E2, AKT1S1, AKT2, ALAD, ALAS2, ALDH5A1, ALKBH5, AMFR, ANK1, ANKH, ANKRD17, ANKRD50, ANKRD9, ANLN, ANP32B, ANXA7, AP2A1, AP2B1, AP2M1, AP2S1, APLF, APOBEC2, APOBEC3C, APOM, APOO, AQP1, ARF1, ARF4, ARG1, ARG2, ARHGAP11A, ARHGAP11B, ARHGAP8, ARHGEF12, ARHGEF37, ARL2BP, ARL4A, ARL6IP1, ARRDC2, ASCC2, ASGR2, ASPH, ASPM, ATAD5, ATF5, ATF7IP2, ATG14, ATG4A, ATG4D, ATG9A, ATOSB, ATP1B2, ATP5F1B, ATP5F1C, ATP5F1E, ATP5MG, ATP6V0A1, ATP6V0C, ATP7A, AUH, AURKA, B4GALT3, BABAM1, BACE2, BAG1, BAG6, BARD1, BBOF1, BBS12, BBS7, BCAM, BCAT1, BCL2L1, BCL2L13, BECN1, BIRC2, BLVRB, BMP2K, BNIP3L, BORA, BPGM, BRAF, BRCA1, BRCA2, BRD4, BRIP1, BRK1, BSCL2, BSG, BUB1, BUB1B, BYSL, C1QB, C1orf116, C2, C21orf58, C5, C5orf22, C6orf62, C8orf88, C9orf40, C9orf78, CA1, CA2, CA3, CAPN1, CAPN12, CAPN5, CAPRIN2, CAPS2, CARHSP1, CARM1, CARNMT1, CASC3, CASTOR2, CAT, CCDC117, CCDC124, CCDC127, CCDC138, CCDC14, CCDC144A, CCDC15, CCDC18, CCDC6, CCDC7, CCNA2, CCNB1, CCNB2, CCNDBP1, CCNF, CCNG1, CCNI, CCRL2, CCS, CD163, CD2AP, CD36, CD59, CDC20, CDC27, CDC34, CDC42BPA, CDC42EP1, CDC7, CDCA2, CDCA7, CDH1, CDIPT, CDK12, CDK8, CDKL1, CDKN2C, CDKN3, CDR2, CDYL, CENPE, CENPF, CENPH, CENPI, CENPN, CEP162, CEP192, CEP295, CEP44, CEP70, CETP, CFAP77, CHEK2, CHID1, CHP1, CHPT1, CIP2A, CISD2, CITED2, CIZ1, CKAP5, CLCN3, CLDN15, CLEC12B, CLEC16A, CLIC2, CLIC4, CLPB, CLPX, CLSPN, CLTB, CLTCL1, CMAS, CMBL, CMPK1, CMPK2, CMTM4, CNPPD1, CNTLN, COA8, COMMD3-BMI1, COMT, COPS3, COPZ1, CPAP, CPEB4, CPLANE1, CPM, CPNE8, CPOX, CR1L, CRAT, CREG1, CRKL, CRPPA, CRTC2, CSDE1, CSE1L, CSPP1, CTDNEP1, CTIF, CTNNAL1, CTSB, CTSL, CUL4A, CYB5A, CYB5R1, CYB5R3, CYBRD1, CYP1B1, DACH1, DAP, DCAF10, DCAF11, DCAF12, DCAF6, DCAF8, DCK, DCLRE1B, DCP1B, DCP2, DCTN4, DDB1, DDI2, DECR2, DEDD, DENND1A, DENND4A, DEPDC1B, DEPP1, DESI1, DEXI, DGCR8, DHRS11, DHX29, DHX32, DHX40, DIAPH3, DIPK2A, DLGAP5, DMC1, DMTN, DNA2, DNAH14, DNAJA4, DNAJB2, DNAJB4, DNAJC4, DNAJC6, DNASE2, DOHH, DPCD, DPY19L1, DRAM2, DTL, DYNLL1, DYNLL2, DYNLRB1, DYRK1B, DYRK3, E2F1, E2F2, E2F4, ECHDC3, ECSIT, ECT2, EEF2, EGFL7, EIF1B, EIF2AK1, EIF3B, EIF3J, EIF4EBP2, EIF5A, ELL2, ELOB, ELOF1, ELOVL6, EMC3, EMC9, EMID1, EMP1, ENDOD1, ENTPD5, ENTPD7, EPB41, EPB42, EPDR1, EPM2A, EPN1, EPOR, ERAL1, ERFE, ERGIC3, ERMAP, ETFA, ETFDH, EXO1, FAH, FAHD1, FAM117A, FAM120AOS, FAM131A, FAM151B, FAM174C, FAM20B, FAM20C, FAM234A, FAM234B, FAM3A, FAM89A, FAM89B, FANCB, FANCI, FANCM, FARSB, FASTKD1, FAT1, FBH1, FBN2, FBXL4, FBXO30, FBXO34, FBXO7, FBXO9, FBXW4, FCHO2, FDFT1, FECH, FEM1A, FHDC1, FHL2, FIRRM, FIS1, FITM1, FKBP1B, FKBP3, FKBP4, FKBP5, FKBP8, FLACC1, FLCN, FLT3, FLVCR2, FN3K, FNBP1L, FOXJ2, FOXO3, FOXO4, FRMD3, FRMD4A, FSD1L, FSTL1, FTL, FUCA1, FURIN, FUZ, FZD5, FZR1, GAB1, GABARAP, GABARAPL2, GADD45A, GADD45GIP1, GALNT10, GALNT5, GALNT6, GAPVD1, GAS2L1, GAS2L3, GAS6, GASK1B, GATA1, GBGT1, GCAT, GCLC, GCLM, GCNA, GCNT2, GDE1, GDF15, GDPD5, GFI1B, GFOD2, GFUS, GHITM, GID4, GID8, GIN1, GKAP1, GLRX5, GMFB, GMPR, GNA12, GNAS, GOLGA8H, GP1BB, GPCPD1, GPLD1, GPR137, GPR146, GPS2, GPSM2, GPX1, GRB10, GRINA, GSK3A, GSPT1, GSTM3, GTSE1, GUCD1, GUK1, GYPA, GYPB, GYPC, GYPE, H1-0, H1-5, H2AC13, H2AC14, H2AC25, H2AJ, H2AX, H2BC14, H2BC26, H3C10, H3C12, H3C14, H3C15, H3C2, H3C3, H3C7, H3C8, H4C3, HACD1, HAGH, HARBI1, HAUS6, HDAC6, HDDC3, HDGF, HDLBP, HEBP1, HECA, HECTD2, HECTD3, HECTD4, HELLS, HEPACAM2, HERC2, HES6, HEXIM1, HIPK1, HJURP, HK1, HK3, HMBS, HMGA1, HMMR, HPCAL1, HPS1, HSBP1L1, HSF1, HSF5, HSPB1, HYAL3, IBA57, ICAM4, IDH1, IFI27, IFIT1B, IFRD2, IFT122, IFT20, IGF2, IGF2BP2, IL40, ILKAP, IMMP1L, INPP5K, INSR, INTS6L, IP6K1, IRAK3, IRF3, ISCA1, ISCU, ITSN1, JAZF1, JTB, KANK2, KANSL1L, KAT2B, KCMF1, KCNE1, KCNH2, KCTD20, KCTD9, KDELR1, KDELR2, KDM7A, KEL, KIAA0930, KIAA1191, KIAA1586, KIF11, KIF14, KIF15, KIF18A, KIF20B, KIF23, KIF24, KIF4A, KLC3, KLF1, KLF3, KLHDC2, KLHDC8A, KLHDC8B, KLHL12, KNL1, KNTC1, KPNA1, KPNA6, LANCL3, LAPTM4B, LARP1, LARP1B, LARP4, LDLRAD3, LEPR, LGALS3, LHFPL2, LHPP, LILRB4, LIN9, LNPK, LNX2, LPIN2, LRP12, LRR1, LRRC75A, LRRC8A, LRRCC1, LTBP1, LTBP2, LYL1, MACIR, MACO1, MAF1, MAFA, MAFG, MAMLD1, MAN2A2, MAOA, MAP2K2, MAP2K3, MAP2K7, MAP3K20, MAP3K6, MAP4K5, MAPDA, MARCHF2, MARCHF3, MARCHF6, MARCHF8, MARF1, MARK3, MAT2B, MATCAP1, MBNL2, MBNL3, MBOAT2, MCM4, MCM8, MCOLN1, MED12L, MED16, MED25, MELK, MERTK, METTL25, METTL9, MFHAS1, MFN2, MFSD12, MFSD2B, MICAL2, MICALL2, MIIP, MIMS2, MINPP1, MITF, MKI67, MKRN1, MLXIP, MMRN1, MOB1B, MOB2, MOB3C, MOSPD1, MOSPD3, MPC2, MPP1, MPST, MROH6, MRPL22, MRPL37, MRPL53, MRPS16, MRPS5, MS4A14, MS4A4A, MSMO1, MT2A, MTBP, MTHFD2L, MTMR3, MTPN, MTRF1, MTURN, MXI1, MYB, MYBL2, MYL6, MYL6B, MYO1D, MYZAP, NAP1L4, NAPA, NARF, NATD1, NBAS, NCAPG, NCAPH, NCEH1, NCOA4, NDC1, NDC80, NDFIP1, NDUFA2, NDUFAF3, NECAB3, NEDD4L, NEIL2, NEK1, NET1, NFE2, NFIA, NFIX, NGRN, NHLRC4, NIBAN2, NKIRAS2, NLRC4, NME4, NMNAT3, NPHP3, NPLOC4, NPRL3, NRDC, NRG1, NSD2, NT5DC2, NT5M, NTAN1, NTSR1, NUCB1, NUDT1, NUDT4, NUF2, NUSAP1, OAT, OAZ1, OAZ2, OCRL, OPLAH, OPTN, OR2W3, OR6K3, ORMDL3, OSBP2, OST4, P2RY1, PA2G4, PABIR1, PAGE2B, PALS1, PANK3, PAQR9, PARG, PARPBP, PBX1, PC, PCBP1, PCBP2, PCDH1, PCGF5, PCK2, PCMTD2, PCNT, PCSK1N, PDCL, PDHX, PDK4, PDZK1IP1, PEAR1, PFKFB2, PGBD3, PGM2L1, PHLPP2, PHOSPHO1, PICALM, PIGQ, PIM1, PINK1, PIP4K2A, PIP5K1B, PIWIL4, PKD1L3, PKHD1L1, PKN2, PLA2G4A, PLBD2, PLCL2, PLD6, PLEK2, PLIN2, PLK4, PLOD2, PLSCR4, PLTP, PNKD, PNP, PNPLA2, POC1B, POLA1, POLDIP2, POLE2, POLL, POLN, POLQ, POLR1D, POLR3C, POMGNT2, POMP, POP7, PPDPF, PPM1A, PPME1, PPOX, PPP1CB, PPP2R5B, PPP3CB, PPP3R1, PPP6R1, PPT2, PRC1, PRDX1, PRDX2, PRDX6, PRELID2, PRIMPOL, PRKAR2B, PRPS2, PRPSAP2, PSAT1, PSMD1, PSMD2, PSMD9, PSME4, PSMF1, PTGES3, PTMS, PTOV1, PTPRF, PTTG1, QSER1, R3HDM4, RAB11B, RAB13, RAB2B, RAB39A, RAB3IL1, RAB5B, RAB6A, RAB6B, RACGAP1, RAD23A, RAD51C, RAD54B, RALBP1, RALGDS, RANBP10, RAP1GAP, RAP2A, RARS1, RASL11A, RBBP8, RBL1, RBM38, RBX1, RCL1, RCOR3, REEP4, RETREG2, REXO2, RFESD, RFNG, RFXANK, RGCC, RGS16, RHAG, RHBDD1, RHCE, RHD, RHOBTB3, RIDA, RILP, RIOK3, RIPOR3, RMC1, RMND5A, RNASE1, RNASE4, RNF10, RNF11, RNF123, RNF14, RNF152, RNF182, RNF187, RNF208, RNF217, RNF26, RNF5, ROGDI, RPA1, RPH3A, RPIA, RRAGA, RRAGB, RRM2, RUNDC3A, RXRA, SACK1A, SACK1D, SACK1F, SAMD14, SAP30, SAXO4, SCFD1, SCYL2, SEC14L1, SEC14L4, SEC62, SELENBP1, SELENOP, SEPSECS, SERF2, SERINC2, SESN3, SETD3, SETDB2-PHF11, SFRP2, SGMS2, SGO1, SGO2, SH3BGRL3, SH3BP5L, SH3GL1, SH3GLB2, SH3PXD2B, SHARPIN, SHISA7, SHTN1, SIAE, SIAH2, SIDT2, SIK2, SIK3, SKA3, SLC11A2, SLC14A1, SLC15A2, SLC16A1, SLC18B1, SLC1A3, SLC1A5, SLC22A16, SLC22A23, SLC22A4, SLC25A37, SLC25A38, SLC25A39, SLC25A51, SLC26A6, SLC2A1, SLC2A14, SLC2A4, SLC30A1, SLC36A1, SLC37A3, SLC38A5, SLC39A8, SLC43A1, SLC44A1, SLC44A4, SLC48A1, SLC4A1, SLC50A1, SLC66A2, SLC6A19, SLC6A8, SLC6A9, SLC7A1, SLC7A5, SLF1, SLFN14, SMAD1, SMC6, SMG7, SMIM1, SMIM24, SMIM5, SMOX, SNCA, SNF8, SNX15, SNX16, SNX3, SNX4, SNX8, SOCS2, SOD1, SORBS1, SOX6, SPATA7, SPC25, SPDL1, SPECC1, SPMAP2L, SPOCD1, SPPL3, SPSB3, SPTA1, SPTB, SPX, SQSTM1, SRGAP2, SRRD, SRXN1, SSNA1, SSX2IP, ST13, ST3GAL1, ST6GALNAC4, ST6GALNAC6, ST7, STAB1, STAM, STAU1, STEAP3, STIL, STK11, STK16, STMP1, STOM, STOML2, STRADB, STRIP2, STRN3, STX18, STX2, STXBP2, SUCO, SUDS3, SURF1, SUV39H2, SVBP, SYTL4, TAB3, TAF2, TAF4B, TAL1, TALDO1, TANGO2, TARS1, TBC1D17, TBC1D22B, TBC1D23, TBC1D25, TBC1D31, TBC1D32, TBC1D8, TBCEL, TBL1XR1, TBPL1, TCEANC, TCF3, TCN2, TDRD9, TECTA, TENT5C, TERF2IP, TESC, TEX2, TFDP1, TFDP2, TFEC, TFPI, TFR2, TFRC, TGFB1I1, TGM2, THAP11, THOC7, THTPA, TIMM23, TIMP1, TK1, TLCD4, TLCD4-RWDD3, TM7SF2, TMBIM1, TMC5, TMCC2, TMED1, TMEM11, TMEM144, TMEM14B, TMEM150B, TMEM158, TMEM170B, TMEM183A, TMEM217, TMEM245, TMEM63B, TMEM86B, TMEM9B, TMOD1, TMT1A, TNFAIP8L2-SCNM1, TNIP1, TNS1, TOLLIP, TOMM6, TOP1, TOP1MT, TOP2A, TP53I3, TPGS2, TPM1, TPRA1, TPST2, TPT1, TPX2, TRAK2, TRAPPC5, TRIM10, TRIM58, TRIP12, TRMT1L, TROAP, TRPM2, TSG101, TSPAN17, TSPAN5, TSPAN7, TSPO2, TTK, TTPAL, TUBB4B, TUBB6, TUBG1, TUBG2, TWSG1, TXNDC16, TXNDC5, TXNL1, TXNL4A, TXNRD2, TYMS, UBAC1, UBALD1, UBALD2, UBAP1, UBAP2, UBE2E3, UBE2F, UBE2H, UBE2M, UBE2O, UBE2V1, UBE3B, UBL7, UBN2, UBQLN1, UBXN11, UBXN2A, UBXN6, UBXN8, UCP2, UGGT2, UHMK1, UIMC1, UNC45A, UROD, UROS, USP12, USP14, USP33, USP45, VAMP7, VCAN, VCF1, VCF2, VPS28, VPS37A, VPS50, VRK1, VRK2, VSIG4, VTI1B, VWA5A, VWCE, WASF1, WASF2, WBP2, WDHD1, WDR13, WDR26, WDR45, WDR49, WDTC1, WIPI2, WNK1, WRN, XK, XPO7, XPOT, XPR1, YBEY, YBX3, YIPF2, YIPF4, YIPF6, YOD1, YPEL2, YPEL3, YPEL4, YY1AP1, ZBTB16, ZBTB44, ZDHHC2, ZDHHC20, ZDHHC3, ZER1, ZFAND2B, ZFAND4, ZFAND5, ZFAND6, ZFYVE1, ZFYVE21, ZGRF1, ZMAT2, ZNF175, ZNF213, ZNF23, ZNF346, ZNF410, ZNF418, ZNF592, ZNF653, ZNF697, ZNF777, ZNF79, ZNHIT1, ZNRF1, ZRANB1, ZSWIM1, ZUP1, ZWILCH

Column: 41467_2021_24482_MOESM6_ESM.xlsx-Supplementary_Data3_1-Unnamed_6
Caption: 634 proteins, 814 metabolites, and 742 complex lipids (Supplementary Fig. 3, and Supplementary Data **3.1**)  Supplementary Data 3
Genes (550): A1BG, A2M, ABRACL, ACAA2, ACTA2, ACTB, ACTG1, ACTN3, ADA2, ADAMTSL4, ADH1A, ADIPOQ, ADIRF, AFG3L2, AFM, AGT, AHSG, AHSP, ALAD, ALB, AMBP, AMY1C, ANG, ANGPTL8, ANK1, ANXA1, ANXA3, AOC3, APCS, APMAP, APOA1, APOA2, APOA4, APOB, APOC1, APOC2, APOC3, APOC4, APOD, APOE, APOF, APOH, APOL1, APOM, ARF3, ARHGAP45, ARHGDIB, ARPC3, ARPC4, ASAP2, AZGP1, B2M, B3GNT8, BASP1, BAZ1B, BCHE, BID, BIN2, BLVRA, BLVRB, BMP1, BOLA2, BPGM, BRCA1, BRD1, BTD, C1QA, C1QB, C1QC, C1R, C1RL, C1S, C2, C3, C3orf85, C4A, C4B, C4BPB, C5, C8A, C8B, C8G, C9, CA1, CA2, CA6, CALD1, CALM1, CAMP, CAP1, CAPN1, CAPNS1, CAVIN2, CC2D2B, CCDC73, CCDC80, CCL14, CCL15, CCL18, CCL5, CD14, CD59, CD5L, CD99, CDC42, CDH1, CDK3, CDK5RAP2, CELSR2, CEP290, CFD, CFH, CFHR2, CFHR5, CFI, CFL1, CGGBP1, CHGA, CHI3L1, CLEC3B, CLIC1, CLSTN1, CLU, CNN2, CNTN1, COL15A1, COL18A1, COL1A1, COL1A2, COL4A2, COL6A3, COMP, COPB1, CORO1A, CORO1C, CP, CPB2, CPN1, CPN2, CRISP3, CRKL, CRP, CSF1, CSH1, CST3, CST6, CSTB, CTSA, CTSB, CTSD, CTSH, CTTN, CTTNBP2, CUTA, CXCL12, CXCL2, CYB5R3, CYCS, DBI, DBN1, DCD, DDT, DEFA1B, DEFB1, DHX29, DIAPH1, DMKN, DMTN, DNAJB11, DNM1L, DPM3, DPT, DSC3, ECM1, EEF1A1, EIF5A, ELANE, EMILIN2, ENPP2, ERH, ERVW-1, EXTL2, F10, F12, F13A1, F2, F5, F7, F9, FAH, FAM221B, FAM3C, FBLN1, FCGBP, FCN2, FCN3, FERMT3, FETUB, FGA, FGB, FGFBP2, FGG, FGL1, FGL2, FKBP1A, FN1, FTL, FUCA1, FXYD2, G6PD, GAL, GALNT2, GANAB, GAPDH, GC, GCA, GCC2, GGH, GIP, GLIPR2, GLO1, GLRX, GNG12, GOT1, GP1BA, GPI, GPLD1, GPX3, GRK6, GRN, GSN, GSTO1, GSTP1, GUCA2A, H1-10, H1-2, H1-3, H1-5, H2AC4, H2AZ1, H2BC5, H3C12, H4C13, H6PD, HABP2, HAUS1, HBA1, HBA2, HBB, HBD, HBG1, HBG2, HBQ1, HEXB, HGFAC, HLA-A, HLA-B, HLA-C, HNRNPK, HP, HPR, HPSE, HPX, HRG, HSPA6, HSPB1, HSPE1, HYAL1, IGF2, IGFALS, IGFBP2, IGFBP3, IGFBP4, IGFBP5, IGFBP6, IGK, IGL, IGLL1, IHH, ILK, INHBC, INHBE, IRAG2, ITGA7, ITIH1, ITIH2, ITIH3, ITIH4, ITM2B, ITPR1, JCHAIN, KCNN3, KIF5C, KLKB1, KNG1, KRT14, KRT77, KRT8, KRT9, KRTDAP, LAMA3, LAMB4, LASP1, LBP, LCAT, LCN2, LCP1, LDHA, LDHB, LEAP2, LEP, LGALS1, LGALS3, LGALS3BP, LGALSL, LIMS1, LMAN2, LOX, LOXL1, LRG1, LRRC4C, LRRC74A, LTBP1, LTBP2, LTF, LUM, LYZ, MAN1A1, MAN2A1, MAPK10, MAPRE1, MARCKS, MASP2, MB, MBL2, MEP1A, MGAT1, MGP, MIA3, MIF, MINDY1, MINPP1, MLN, MMAA, MMP14, MMP2, MMRN1, MPO, MSN, MSTN, MT-ATP6, MT2A, MYH14, MYL6, MYL9, NAGLU, NAP1L4, NEDD8-MDP1, NEXN, NHERF1, NME1, NME1-NME2, NME3, NOTCH2, NRP1, NUTF2, OAF, OGN, OMD, OR14A2, ORM1, ORM2, OTC, PCM1, PCOLCE, PCSK1N, PCSK9, PCYOX1, PDCD6, PDGFA, PDIA6, PDLIM1, PDLIM5, PDLIM7, PEF1, PEPD, PF4, PF4V1, PFN1, PGD, PGLYRP1, PGLYRP2, PGRMC1, PIP, PLA2G7, PLG, PLTP, PNP, PON1, PON3, PPBP, PPIA, PPIB, PRDX1, PRDX2, PRDX6, PRG2, PRG4, PROC, PROS1, PRSS1, PRTN3, PSAP, PSMA5, PSMB1, PSMB2, PSMB3, PSMB5, PSMC2, PSMD14, PSME1, PTGDS, QPCT, QSOX1, RAB11B, RAB27B, RAB6A, RAB6B, RAC2, RAD23B, RAI1, RAN, RAP1B, RARRES2, RBP4, REG1A, RETN, RHOA, RNASE1, RNASE3, RNASE4, RPL7A, RPS28, RPS5, RSU1, S100A11, S100A12, S100A4, S100A6, S100A8, S100A9, S100P, SAA1, SAA2, SAA2-SAA4, SAR1A, SCG2, SCGB1A1, SCGB3A1, SDF2L1, SDF4, SEC22B, SELENOF, SELENOP, SERPINA1, SERPINA10, SERPINA11, SERPINA3, SERPINA4, SERPINA5, SERPINA6, SERPINA7, SERPINB1, SERPINC1, SERPIND1, SERPINE1, SERPINF1, SERPINF2, SERPING1, SFTPB, SH3BGRL, SH3BGRL3, SHBG, SIGLEC16, SLC7A4, SLPI, SNAP23, SNAPC2, SNCA, SOD1, SOD2, SPARC, SPINK1, SPINK5, SPP1, SPP2, SPTA1, SPX, SRGN, SRI, ST3GAL6, STAT3, STXBP5, SULF2, SUMO4, TAGLN2, TCEAL4, TF, TFRC, TGFB1, TGFBI, THBS1, TMEM198, TMEM40, TMSB4X, TNC, TNFRSF17, TPM1, TPM2, TPM3, TPM4, TREML1, TTC7A, TTR, TUBA1B, TUBA1C, TUBA4A, TUBA8, TUBB, TUBB1, TXLNB, TXN, UBB, UBE2L3, UBE2L6, UBE2N, UFM1, VASN, VASP, VCP, VTN, WASHC2A, WFDC2, YWHAE, YWHAH, YWHAQ, YWHAZ, ZBED1, ZNF197, ZYX

Column: 41467_2021_24482_MOESM6_ESM.xlsx-Supplementary_Data3_3-Unnamed_1
Caption: 634 proteins, 814 metabolites, and 742 complex lipids (Supplementary Fig. 3, and Supplementary Data **3.1**)  Supplementary Data 3
Genes (384): A1BG, ACAA2, ACTA2, ACTB, ACTG1, ACTN3, ADA2, AFM, AGT, AHSG, AHSP, ALAD, ALB, AMY1C, ANG, AOC3, APMAP, APOA1, APOA2, APOA4, APOC1, APOC2, APOD, APOH, APOL1, APOM, ARF3, ARHGAP45, ARPC3, ARPC4, ASAP2, AZGP1, B3GNT8, BASP1, BAZ1B, BLVRB, BMP1, BPGM, BRD1, BTD, C1QA, C1RL, C3, C3orf85, C4A, C4BPB, C5, C8A, C8B, C9, CA2, CALD1, CAMP, CAPNS1, CAVIN2, CC2D2B, CCDC80, CCL14, CCL15, CCL18, CD59, CD5L, CD99, CDC42, CDK3, CDK5RAP2, CEP290, CFH, CFHR5, CHGA, CHI3L1, CLEC3B, CLIC1, CNN2, COL15A1, COL18A1, COL1A1, COL1A2, COL4A2, COL6A3, CORO1A, CORO1C, CP, CPN1, CPN2, CRISP3, CRP, CSF1, CSH1, CST3, CST6, CSTB, CTSA, CTSB, CTSD, CTTNBP2, CUTA, CXCL12, CXCL2, DBI, DBN1, DCD, DDT, DEFA1B, DEFB1, DHX29, DIAPH1, DMKN, DNAJB11, DNM1L, DPM3, DPT, DSC3, ECM1, EEF1A1, EMILIN2, ENPP2, EXTL2, F10, F12, F2, F7, F9, FAH, FAM221B, FCGBP, FCN2, FCN3, FERMT3, FETUB, FGA, FGB, FGFBP2, FGG, FGL1, FKBP1A, FTL, FXYD2, G6PD, GAL, GANAB, GC, GCA, GCC2, GLIPR2, GLRX, GNG12, GP1BA, GPI, GPLD1, GPX3, GRK6, GRN, GSN, GSTO1, GSTP1, GUCA2A, H1-2, H1-3, H1-5, H2AC4, H2BC5, H4C13, H6PD, HABP2, HAUS1, HBA1, HBB, HBD, HBG1, HBG2, HGFAC, HLA-A, HP, HPSE, HPX, HRG, HSPA6, HSPB1, HSPE1, HYAL1, IGF2, IGFALS, IGFBP2, IGFBP3, IGFBP4, IGFBP5, IGFBP6, IGL, IGLL1, ILK, INHBC, INHBE, IRAG2, ITGA7, ITIH2, ITIH3, ITIH4, ITM2B, ITPR1, JCHAIN, KCNN3, KIF5C, KLKB1, KNG1, KRT14, KRT77, KRT8, KRT9, LBP, LCAT, LCN2, LCP1, LDHA, LDHB, LEAP2, LEP, LGALS1, LGALS3, LGALS3BP, LGALSL, LMAN2, LOX, LOXL1, LRG1, LRRC4C, LRRC74A, LTBP1, LTBP2, LUM, LYZ, MAN1A1, MAN2A1, MAPK10, MARCKS, MB, MBL2, MEP1A, MGP, MINDY1, MLN, MMAA, MMP14, MMP2, MSN, MT-ATP6, MT2A, MYL6, MYL9, NAGLU, NAP1L4, NEDD8-MDP1, NHERF1, NRP1, OAF, OGN, OMD, OR14A2, ORM1, ORM2, PCM1, PCOLCE, PCSK1N, PCSK9, PCYOX1, PDCD6, PDGFA, PDLIM1, PDLIM5, PEPD, PF4, PF4V1, PFN1, PGD, PGLYRP1, PGLYRP2, PIP, PLA2G7, PLG, PLTP, PON1, PON3, PPBP, PRG4, PROC, PROS1, PRSS1, PSAP, PSMA5, PSMB1, PSMB2, PSMB3, PSMD14, QSOX1, RAB27B, RAC2, RAD23B, RAN, RAP1B, RARRES2, RBP4, REG1A, RETN, RHOA, RNASE1, RNASE3, RNASE4, RPS28, RPS5, RSU1, S100A11, S100A12, S100A4, S100A8, S100A9, S100P, SAA1, SAA2, SCGB3A1, SDF4, SELENOF, SELENOP, SERPINA10, SERPINA11, SERPINA3, SERPINA4, SERPINA5, SERPINA6, SERPINA7, SERPINB1, SERPIND1, SERPINE1, SERPINF1, SERPING1, SFTPB, SHBG, SIGLEC16, SLC7A4, SLPI, SNAP23, SNAPC2, SNCA, SOD1, SOD2, SPINK1, SPINK5, SPP1, SPP2, SPTA1, SPX, SRGN, STXBP5, SULF2, SUMO4, TAGLN2, TCEAL4, TF, TGFBI, THBS1, TMEM40, TMSB4X, TNC, TNFRSF17, TREML1, TTC7A, TTR, TUBA1B, TUBA1C, TUBA4A, TUBA8, TUBB, TXLNB, UBB, UBE2L6, UFM1, VASN, VASP, WASHC2A, YWHAE, YWHAH, YWHAQ, YWHAZ, ZNF197, ZYX
